Paper: PMC4780331
Source: Rummagene, which extracts columns of genes from supplementary tables. Genes are given as human symbols even where the study used another organism, and not in the table's order.

Column: v1.xml-Table_1-gene_symbol
Genes (15): ALG5, ALG6, B4GALT1, B4GALT3, DDOST, DPAGT1, GLB1, HEXA, MAN1A2, MAN1B1, MAN2A1, MGAT2, MGAT3, NEU1, RPN1

Column: v1.xml-Table_1-accession_ID
Genes (5): GLB1, GUSB, HEXA, HPSE, HS3ST3B1

Column: v1.xml-Table_2-Genesymbol
Genes (7): ALG6, GLB1, HEXA, MAN1A2, MAN1B1, MAN2A1, MGAT2
